Paper: PMC2917036
Gene lists read by software from the paper's tables and supplementary files (Rummagene). Names were converted to human gene symbols, whatever the organism studied; row order is not kept.

Column: bcr2595.nxml--Unnamed_0
Caption: and the top hits for each cell line were selected for further analysis (Table **2**)  Top gene targets from siRNA screen that increase paclitaxel sensitivity and the corresponding chemical inhibitorsGenePPM1DCENPFBCL2L1FRAP1IGF1EGFRERK1RPS6KB1TGFB1SP1
Genes (10): MAPK3, PPM1D, RPS6KB1, CENPF, EGFR, TGFB1, MTOR, SP1, BCL2L1, IGF1

Column: bcr2595.nxml--Unnamed_5
Genes (19): PRP4K, ERBB2, NDUFS6, IKBKB, BCL2L1, TGFB1, MAPK3, FADD, PCK1, SREBF2, TUBG1, COG1, IQGAP1, COG8, COMMD1, PHB1, MTOR, SRC, FNTA
